Gene lists read by software from the paper's tables and supplementary files (Rummagene). Names were converted to human gene symbols, whatever the organism studied; row order is not kept.

Genes (35): AK2 APEX1 COX6B1 COXFA4 CPT1A DHCR7 EIF2AK2 GSPT1 GSTO1 HBB HEATR1 HK2 KRT14 KRT20 KRT5 KRT9 LONP1 NOMO3 NUP160 NUP54 PFKL PPP2CA RAB11A RAB5A RAC2 RHOA RPS27A SLC25A24 SMARCC1 SNRPG TBL3 TIMM44 TOR1AIP1 TUBA4A UTP18
Column: oncotarget-06-20404-s004.xls-only_detected_in_AFAP1-AS1_KD-Unnamed_1
Caption: that were differentially expressed after AFAP-AS1 knockdown, 133 were upregulated and 76 were downregulated (**Supplemental Table S3**)

Genes (36): ACTR1A CAPNS1 CFL2 CHMP4B CHP1 CTPS1 EIF1AY EIF3J EIF3L EIF5B ENSA GNAS GSTK1 HBD HDGFL2 IGF2BP1 KIF5B KPNA6 KRT2 LUC7L NPEPPS PDAP1 PFDN2 PPP2CB RAB11B RAC1 RHOC SERPINB1 SRSF4 TBCA TUBA1B UBE2K VARS1 VPS26A WDR1 ZRANB2
Column: oncotarget-06-20404-s004.xls-only_detected_in_NC_cells-Unnamed_1
Caption: that were differentially expressed after AFAP-AS1 knockdown, 133 were upregulated and 76 were downregulated (**Supplemental Table S3**)

Genes (98): ANXA2 ANXA5 ARF4 ARHGDIA ATIC ATP5F1A ATP5F1B CANX CAVIN1 CBX3 CCT5 CD63 COLGALT1 COMT COX4I1 CPNE1 CPS1 CTSD CYC1 DDOST DDX3X DLD ECH1 ECHS1 ECI1 EIF3M ELAVL1 ETFA FAM162A FDFT1 FLNB GNG12 H2AC12 H2AC21 H2AZ2 H4C1 HADHA HLA-C HNRNPA0 HNRNPA3 HSD17B10 HSPD1 ISG15 KPNB1 MACROH2A1 MANF MARCKS MATR3 MDH2 MOGS NCEH1 NONO NOP56 OAT OLA1 PFN1 PGD PHB2 PPIB PPP2R1A PRDX3 PRPF8 PSMC1 PSMC5 PSMD12 PYCR2 RAB10 RAP1B RBM14 RBM39 RCC1 RPL21 RPL31 RPN2 RTN4 SF3B1 SHMT1 SHMT2 SLC1A5 SLC25A5 SLC25A6 SNRPD2 SNRPN SOD2 SQSTM1 SRPRB SSR1 STOML2 SUCLG1 TLN1 TNPO1 TOMM22 TOMM40 TUBA1C TUBB4B TXN VDAC1 ZNF326
Column: oncotarget-06-20404-s004.xls-Up-regulated_in_AFAP1-AS1_KD-Unnamed_1
Caption: that were differentially expressed after AFAP-AS1 knockdown, 133 were upregulated and 76 were downregulated (**Supplemental Table S3**)

Genes (40): ACADVL ACTR2 AIFM1 ATAD3A ATP1B3 BASP1 CALM1 CNBP CTTN CYB5R3 EIF1B EIF4B ETF1 EWSR1 HDGF HMGA1 HMGB1 HNRNPDL LASP1 NHERF1 PSAT1 PSIP1 PSMB3 PSMD13 RANBP1 RPL5 RPS11 S100A6 S100P SARNP SF1 SRRM2 SRSF2 ST13 TPI1 TPM3 TPM4 YBX1 YBX3 ZYX
Column: oncotarget-06-20404-s004.xls-Down-regulated_in_AFAP1-AS1_KD-Unnamed_1
Caption: that were differentially expressed after AFAP-AS1 knockdown, 133 were upregulated and 76 were downregulated (**Supplemental Table S3**)

Paper: PMC4653014
